Paper: PMC9692031
Gene lists read by software from the paper's tables and supplementary files (Rummagene). Names were converted to human gene symbols, whatever the organism studied; row order is not kept.

Column: main.nxml--Gene
Caption: reagent (Bio-Rad), 250 nM specific primers (Invitrogen by Life Technologies, Villebon sur Yvette, France) (**Table 1**)  List of primers used for qRT-PCRRARRES2CMKLR1GPR1CCRL2GAPDHEEF1aB ACTIN
Genes (5): CCRL2, CMKLR1, CMKLR2, RARRES2, GAPDH
